Paper: PMC9925531 (part 2 of 3)
Gene lists read by software from the paper's tables and supplementary files (Rummagene). Names were converted to human gene symbols, whatever the organism studied; row order is not kept.

Column: 401_2022_2526_MOESM14_ESM.xlsx-Hip_AD_EIratio-y; 401_2022_2526_MOESM15_ESM.xlsx-Hippo_AD_Annotation-MyList
Caption: Supplementary file14 (XLSX 67 kb)
Genes (35): MATK GCNT3 DYRK1B TNK2 SETD1B SYMPK DGAT1 ULK1 ZBTB7A METTL21A DENND4B DAB2IP PRR36 DEFB134 RABL6 RASGRP2 GLB1L2 HCFC1 TTBK1 MAP4K2 SCAF1 PRRC2A SPATA21 MCF2L NCKAP5L ZFHX2 MROH6 CASKIN1 SHANK3 RAI1 SHANK1 NEURL1 SBF1 DVL1 KMT2D

Column: 401_2022_2526_MOESM14_ESM.xlsx-TCx_Negative_CTRL_EIratio-y
Caption: Supplementary file14 (XLSX 67 kb)
Genes (1037): GLRX2 CD47 RASA2 ATG2B TMEM74B CTNNAL1 MYO9A PLCH1 FOXP2 CACNA1G BMAL1 SLC25A4 HACE1 CCDC175 FGF17 COG6 APPBP2 BTF3L4 ATAD2 GULP1 KCNK12 PATJ LYPD5 SAMD12 GLCCI1 RNF138 TMEM38A MCHR2 GCNT4 CHRM2 TMF1 PRCD CAMKK2 ZSCAN25 RAD51AP2 POU6F2 OSBPL10 RET AADAT ADAM23 TEX30 CDK13 HHAT CLEC20A AKAP10 RBMS1 MEF2A JAK2 FHDC1 UBE2V2 C2CD5 RTN4 CS PRELID2 PTGR3 MYH7B ARID5B TBC1D4 TINAG GARNL3 CIRSR NUB1 LRRC38 KCNK3 USP33 EED ZDHHC2 N4BP3 KCNH7 ADNP2 METTL21C SH3RF2 CA13 NUDT10 EPN3 CDKL1 RANBP9 MICU3 MRS2 BLVRA KHDRBS2 GPR137C MACIR APOL2 PLEKHA8 SIAH2 SLC25A27 GTSE1 SLC25A36 DOCK3 SESN3 FGFR1OP2 SYT14 ZDHHC17 DYM ATXN7L3B ARK2N TENT4A PKLR TMEM25 EPB41 SYCP2 GLMN LUZP1 UBAP2 TPK1 HERC3 RPE HTR1F SRPK1 LRRTM4 RPS6KA2 ENO2 PKNOX2 LMTK2 TFR2 TTC33 CCDC39 CUX2 ARPP19 LRTM3 MOB4 GRIA4 PFDN4 IL1RAPL1 SUPT16H SYT4 SLC2A11 MPP1 PAK5 EFNA5 EZH1 FBXO40 MIA3 MYO15A C4orf46 PIK3C2G TTC21B RTKN2 REPS2 USP1 LRRN3 GCC2 PCDH10 LSM11 MOSPD1 ZDHHC21 PIP4P2 NGEF COX11 CEP76 N4BP2 MYNN CNTN4 SLF1 ZNF487 BCAT1 RNF144A MBD2 FZD3 PITPNA SLC22A24 MAMDC2 TYW3 ADRB1 SLC16A7 SLC39A10 GAP43 SIKE1 KIAA1586 BTBD8 SLC20A1 ACSL3 LSM8 ESRP1 TCHH GRPEL2 ASB13 MEF2C PIK3R3 LPGAT1 C3orf80 SPECC1L MLLT10 ST3GAL6 RBSN SUN1 CDH18 MTAP GOPC HTR3B CDH12 SMYD2 CEP295 SPARCL1 VCPIP1 AKAP1 MAPK8 FRMD5 FBXW7 IGSF3 RAI2 SLC16A10 CEP15 HERC6 MKX DRD1 SH3GL2 MSH2 TLCD4 AP5M1 PLCXD3 SHD DACH1 JMY SLC17A6 VWA8 RUNDC3B MED21 ABCA10 HTR5A VWA7 COMMD2 GLS2 DIPK2A DUSP11 FSHR NECAB1 CYP4X1 LMBR1 RACGAP1 ACOXL RPS6KA5 ERO1A LRRC40 TAFA4 ATP6V1B2 ADO GDPD5 KLF5 CLASP2 SEC24D STPG1 EPM2AIP1 NCEH1 MAPK10 NAP1L2 H4C1 PLCB1 MAP3K13 SLC25A12 TAMALIN NAPEPLD ABCA5 STS F8 ARHGEF12 DMXL1 KMT2E ANXA6 IFNE EIF2AK3 PTPN5 RHEBL1 MOSMO SRP68 BBS7 SERPINI1 SRPK2 TULP2 SCRT2 PTPRT SLC6A11 PTPRD MMP16 CNST RAD1 GPLD1 EPHA3 CCDC25 INA BUD13 CTDSPL2 PCNP KLHL42 ENTPD4 PCGF5 MTBP FBXO22 PXYLP1 LRRC4 SUDS3 RETREG1 ARPP21 XK KRIT1 TDRD6 SCRN1 N4BP2L1 FDX1 ZFYVE9 SLC25A5 UBA5 PDP1 RXFP1 COX7A1 PPM1L OSBPL1A TUBE1 ELAVL2 VWC2L ATRNL1 HERC1 RAPGEF6 CCNG2 GABRG2 ABHD13 PHYH GFM1 SLC16A14 GRIK3 PNMA3 INPP5F NIPSNAP3B SEMA4C MID2 ETNK1 RORB ZMAT4 BCL2L2 RIOK3 EPC2 FERD3L RND1 GABRB2 SACM1L TAX1BP1 LRATD1 NOS2 CDKL2 DHRS7 BCAS3 RIMS2 MLIP GCA EML2 TSPAN13 MME FAM131B TMEM196 CAMK2G FASTKD1 CXXC4 MAT2B LTN1 SCN1A RSBN1 NLK STAT4 SUV39H2 C5orf24 IGIP KCNA2 SCN1B CNTNAP2 RBFOX2 SMS CASQ1 CAMTA1 RBBP4 BMP4 BAG4 RNLS UBR2 HECW2 ABCD2 CBLN1 GABRA4 FBXO11 RB1CC1 YPEL2 TLL2 KCNH4 PRDM2 SIAE CDCA5 FBXL17 TM6SF1 CNOT6L DPY19L1 STAMBPL1 FASTKD2 TMOD1 HTR2A TRPC3 FEM1C SPAG5 CREBRF TMEM245 CRTAC1 HYCC2 OSBPL6 ARNT FAM161B RRM1 EMX1 FKBP3 TAF4B SV2C LRRK2 STAU2 GPR180 RANBP17 SLC4A10 NAP1L3 SLC6A15 TDRD1 SLC4A1AP CPAP SLC25A32 ASAP2 MED17 OMG ISCA1 SHROOM3 KIF5A MAP1LC3B MAP9 MIGA1 PRPF8 HMGXB4 DLD VPS41 PIK3R1 NDUFB5 UPP1 DPP8 MEIS1 RCAN2 ESYT1 GLCE WDR75 AMN1 ART3 ACVR2B MUC19 ZSCAN26 AKAP6 PRIM1 STX17 CLGN DDHD1 VAMP1 EIF1AX NEGR1 RNF34 SCAND3 NELL1 HABP2 RNF14 ZNF697 PANX1 KIZ B3GLCT STRBP SLC9B2 ZNF25 SPTSSB MFSD11 FAM169A KLHDC1 PPA2 GPR158 ATP4A ICA1 LIN9 TOX4 FOXRED1 DNM3 CPNE9 PHYHIPL TMPO ABHD12B PCDHGC4 BLTP3A ARIH1 ZBTB7C ATP8A2 ZNF512 CBLN4 SSBP3 EPB41L3 COMMD7 SORCS1 PRKAR2B PRKAA2 ANKMY2 ARMH4 CMC2 PRUNE2 PDIK1L NMRK1 SLC24A2 KCNH5 FMN1 COPG2 NR1D1 NRXN1 TUFT1 CEP57L1 GINS1 FLT3 GLRB NSG1 C1orf115 PCDH7 SMIM43 ARSJ POLQ TLCD1 TXLNG ALS2CL TSPYL1 GUCY1B1 NUAK1 PLEKHA5 STEEP1 DCUN1D1 NR3C1 SSBP2 PDZRN3 ORC2 PKP1 TOMM20 ERVMER34-1 STARD5 PRPS2 CDC6 SATB1 STMN1 CRIM1 DNAJC21 ADGRL2 FHIP1A TMCO1 VSNL1 STYK1 FMR1 SRSF11 SMPX DMAC2L CRHR2 IPCEF1 TRIM23 IQUB IER5 RFPL2 ZDHHC5 SDR16C5 ZFAND1 STK38L TMEM145 ROS1 CDS1 ARFGEF2 KCNAB3 CDYL2 KIAA0825 STEAP1 TMEM267 ZNF519 DRGX FGF9 OSBP WDR36 OLFM3 FRMD3 OPN3 DLST SLC26A8 PIP4K2C RGPD5 TICAM2 MTMR2 FYRD1 PAK1 LIN28B NDEL1 HECW1 AMMECR1 FBXO28 MICAL3 GUCY1A2 ZNF540 UBE4A CDC7 PPARGC1A SATB2 IBTK INSM2 PDE1B TRAM2 HIVEP1 FOXP1 RNF170 KCNMB3 MED12L PLCB4 CIT LGI3 STARD13 ZFP30 GPR21 PARP16 FPGT-TNNI3K NIBAN3 EPB41L5 TSHZ3 KAT7 HELZ PTPRM NDUFS1 GNB5 SEMA3A QTMAN PCYOX1L LNX1 C20orf203 LDB2 GABRA1 CHAF1B ACTR5 PCSK9 PNLDC1 BLACAT1 CUX1 MTCL1 FADS6 COL7A1 FAM217B SNRK ASPM TPBG RALYL DGKE EPHB6 ENPP5 SNTB2 PPM1A PURB GABRD SLC25A40 PRMT8 LARP1B NKRF HSF2 JADE1 CKAP5 LRRK1 PPP1R3E BARD1 TMED8 CENPC L2HGDH TNK1 CDH6 NTN4 AQR PARP2 EIF4E1B FUT9 EIF5A2 HSPB3 PDE4D KRT17 FAM185A EPB41L4B NELFA STAR SLC37A4 SRP14 MCF2L2 LNP1 GAD2 TMEM14A THEM4 CEP63 TNNC2 ACVR1B TIMM10B FAT3 IMPA1 USP43 DIS3 RAG1 SYCP2L PGK1 LNPEP THAP10 MATR3 ITGA2B MAPK9 MCC PLEKHD1 XKR9 DCBLD1 DCX NPBWR2 NLN ITPR1 BZW2 SACK1D TAF11 PLXDC1 LAPTM4B SCN5A RORA PHF21A WFDC2 RIMS3 RTCA RARB FAM3C LURAP1L GYPA CACNB4 CDKL5 KCNV1 OPN5 NTM HSPA4L SLC45A4 PLAG1 TCEAL7 FAM13A YPEL3 ZWILCH CTSA PTCHD4 VPS36 NGB THRB CHGA SGCZ RNF115 TMEM41B MIOS CDH10 RHO HRH2 MRPS18C KBTBD8 CRKL IL1RAPL2 C9orf72 CD160 WDR33 SYT2 ARMC1 CCDC68 HDHD2 KCNK9 SENP2 LRRC49 MYO1B GATB GLRA3 ARL5B SESN1 STAT6 PLEKHA1 PDZD9 MARK1 RGS6 ARL4C TTBK2 DCBLD2 ATL2 ACTN4 CLDN12 PCYOX1 RASL11B TMEM266 OXR1 PDP2 UNC13B PRKAB2 SGTB CCDC158 PPIP5K2 FGF12 SOWAHB H1-3 GPR150 GMPS CLVS2 SLC22A9 ID2 LINGO2 SUSD5 SEC16B ANK1 EXTL2 TLN2 NCKIPSD FSTL4 CPEB4 NNT C3orf18 RAD50 AKAP12 FOXO3 DPP10 MCUR1 NCOA3 CCNI GPRASP2 DCLRE1A RAB30 YPEL4 HS3ST1 SIRT5 ZNF483 MPHOSPH9 TPP2 ADK PTPRK HLF KIF2B PTPN4 SCML1 WDR76 SUPV3L1 PTGFRN ZNF248 KCNC2 ITSN1 LASP1NB STX8 LSM5 VGLL2 BMS1 CYP2E1 USP44 PRC1 VSIG2 ALDH1A3 ARMC9 ABCF2 STK3 FBXO32 TCEAL6 TMOD2 SLC12A6 ISLR VSTM2A KCNIP4 KCNS1 FSBP DBF4 GTF2A1 FAM81A BAG5 CABLES2 TESPA1 SLC30A4 CD99L2 KCNS2 TAC3 LRFN5 ARMC8 MRPS30 FIG4 TMEM132E CHIC1 GOLGA8M TXNDC16 GTPBP10 TMEM132D TADA2A TSPAN9 KIF2C ARHGAP32 NUDT4 ATP6V1C1 MGAT5 IREB2 MTPAP TXK RPRM UNC5D ASGR1 ARHGAP26 RGS4 OSTF1 ALS2 HELLS SCN4B RSPO2 KBTBD3 GPRASP1 EFCAB7 TTC39B PCDH11X LGALSL ZNF791 ITGBL1 EEF1AKMT2 LTK CIDEA TYRP1 KLHDC9 OPTN HSD3B1 BEND6 ARHGAP29 MAPK6 C2orf69 RAB4A ZNF267 SYT10 REEP5 SNX14 MACO1 MYO5A RAB3GAP1 ATP8B1 DLG1 TGFBR3L MFSD6 DNAJC18 HTR1D LZTFL1 TMEM237 FBXL2 CARMIL1 ANO5 ZNF365 ANAPC4 CACNA2D2 ITGB1BP1 VAPB FSTL5 MBNL2 SYTL2 MED6 PPP1R12A RHCG GK THEMIS ZMAT3 SLAIN2 ARL4A TIAM2 NIPAL2 TRIM7 GLS FGF14 NEFL CLOCK GOLGB1 ATG16L1 GPR63 IGF1R ANKRD46 TRIM37 RAD54B ALG9 TPX2 UGP2 TTC39A GON4L CYRIB KNG1 CADPS2 MEIS2 ZNF382 ABCB10 RABEPK GAS7 RBBP8 FANCI ADPRHL1 CNIH1 HTR1E ACTL10 ST8SIA1 FAM47E-STBD1 RAP2A MAGI3 LDLRAD4 CCDC186 MED23 NR1D2 OXNAD1 FLRT2 CNOT8 BTLA JARID2 CBLN2 POLR3A PDE7B FAM162B MCF2 NOMO1 CHD6 GRM8 CDH7 ANKRD34C NUDC SEMA6D MEST DDX19B THG1L ARL6IP1 SHROOM2 EPHX4 PIK3CA MKRN2 STEAP2 KHDRBS3 PREP PRDM11 KCNC1 FAXC ABTB3 RASA1 NAB1 ZNF385B MPP7 ANKRD24 KLHL38 ERICH5 DNAJB14 SLCO4C1 SPATS2L DPP4

Column: 401_2022_2526_MOESM14_ESM.xlsx-TCx_Negative_AD_EIratio-y
Caption: Supplementary file14 (XLSX 67 kb)
Genes (1025): CNTNAP2 JADE1 TMEM145 ADGRL2 SLC41A2 MED12L TSC1 LYRM4 CACNG2 CYGB ARMCX5 MRPL22 PPIE GABRD BORCS5 BEX5 ANO1 NDUFA1 FAM163B CUX1 SLF1 SERINC1 AP1S2 RGS4 OSBPL6 SMYD2 TCEAL8 MACROH2A2 TEX47 CACNB4 VAX1 GULP1 SERPINI1 CNTN5 GLRX2 TAF4B PSG1 ATXN3 NXPH1 GOLGA8M H4C1 CD200 NELL1 SLC17A6 KLHDC2 TTC21B MRFAP1L1 KDM4A BTBD8 C2orf69 CIRSR TUBA1B TESPA1 MDGA2 PHTF2 SLC35D4 CNST CS MB21D2 NKIRAS1 KCNAB3 SMS PKP1 MRPL15 PTGFRN ATP6V1G1 GSTO1 ELAVL4 ZNF33B ZNF658 MAGI3 SUPV3L1 SCN1B PFDN4 NIPAL2 RET RBMS1 TIMM10B ERLEC1 DCX VAMP1 MTCL1 ZNF804B KCNC1 BLACAT1 VWC2 ZDHHC21 THUMPD1 DNAJC5G ENTPD3 BMPER VWA7 PKNOX2 LRRC4C RIT2 BIVM-ERCC5 NDUFA5 CHRDL1 GABRA6 RGS6 GLMN FAM185A ARSG LIN52 SLC24A4 LURAP1L NAP1L5 OXR1 HPRT1 ZFP30 CLASP2 CCDC158 NRXN3 TRIM37 OPN5 FHIP1A FUT1 RORA NMU FOXO3 MGAT5 EIF2B5 ATP4A LHX6 ST8SIA4 LIN28B OTOGL RTN1 DRG1 TBCC TNRC6A FAM217B KPNA5 GTF2A1 PARP2 SRSF11 SUPT16H PDE7B TMEM266 CASQ1 UBA5 PRKACB KCNA2 MBTPS2 MKX HDHD2 MAGI1 CDH12 HNRNPH2 TDRD1 STAT4 XK BBS7 FSTL4 ADAM23 LNP1 GFPT1 NNT XYLB PDGFD EIF2A FSTL5 RIMS3 ABCB10 ZRANB3 ALDH1A3 TCIM SLC44A5 PRDM2 IFIT1 PAK1 HSPB3 SHROOM2 ATG16L1 KCNH7 CBLN2 BRINP3 PSMA6 VAMP4 C1orf115 TMX3 NTM ABLIM2 KIAA0825 PPIL3 FRAS1 VPS41 MIOS MEPE LZTFL1 SMIM24 TSPAN9 MEA1 FBXL2 AP5M1 MED6 PRELID2 RARB RPP14 EPB41L5 CCER2 STRADA DPY19L1 MDN1 TLE6 FBXW7 COL12A1 ST6GAL2 RS1 DDHD2 BEND6 CHAF1B SLC39A10 HRH2 GYPA BCAT1 LRRC28 COA1 ADCYAP1 MEF2A PAFAH1B2 FIG4 CKAP5 CCDC85A NLK EIF1AX DNM1L OSTF1 COX5A DMKN ACADM PCDHGC4 LINGO2 REEP5 RNMT TRABD2A ZWILCH GCC2 ZNF222 TRIM23 ELL2 DIS3 PDZRN3 ZDHHC13 RNLS TPK1 SLC25A12 ORC4 KRT17 CHD6 RRM1 FEZ2 USP48 GLCE CLGN PAIP2 AKAP12 H2AZ2 RFX8 IL1RAPL2 MMP16 DHX35 NCALD USP13 ENPP5 ARMCX4 IPCEF1 DCUN1D2 DDHD1 STEAP2 CFAP36 REEP1 MAT2B DPP10 SAMD12 CDH18 TTBK2 QTMAN POU6F2 KCNB1 ZNF214 ZNF681 PVALB PATJ CHL1 RAPGEF6 CYCS CHRM2 FOXRED1 SKIC3 NDUFB5 EPB41L4B DCLRE1A SEMA3A TMX4 CIT C3orf18 TAGLN3 DCAF6 HLF GPCPD1 FOXP1 CYRIB NGEF ISLR HAPSTR1 TMED8 ECM1 RCAN2 H4C5 SLC16A6 RTN4 PCSK1 MAGI2 SLC16A7 GATB NME9 CADM2 TC2N HAPLN1 KCNS1 BRAF ARFGEF2 CTNNAL1 WDR75 DNAJC16 ERO1A TMEM237 TPBG PDZD9 NOX4 ZNF385B ELAVL2 ASB2 EIF4E1B DOCK3 MCHR2 ATL2 LYRM7 RPEL1 TTC39B ALS2CL IREB2 GAD2 CHGA PIAS2 C17orf58 ST3GAL5 SLU7 HERC6 CPNE5 ANKRD46 MIGA1 NREP OAT PPM1A CYP2R1 MCF2 ZMAT4 POLR3F ELP1 EPHX4 CEP57L1 OLFM3 KLHL42 OXNAD1 PPM1L VAPB GPHN QRFPR SUN1 MROH8 PRKAA2 SETDB1 ZNF711 TMEM14A SETDB2 FASTKD2 OSBPL1A HACE1 ANKRD24 MTPAP SLC4A1AP SEMA6D SMPX COA6 OLA1 SCAI KCNC2 COQ3 SCN1A GFM1 RMND1 EPHB6 RAB3GAP1 RUFY2 SH3RF2 YEATS2 APOL2 PRLHR ZNF248 C1D CAMTA1 RNF14 KAT7 NUDT10 HERC1 FAXC VWC2L GPR137C GOT1 ABCA10 ISCU FLT3 SLITRK1 SLC7A6 PTPN5 LRRTM3 WDPCP ALG13 PPP2R2B SLC25A40 TMEM33 SLC16A10 RHCG DLD RIOK3 NSG1 RANBP17 RNF34 SLC6A1 RSPO2 EPM2AIP1 MPP1 TRIM7 PYROXD1 EIF5A2 NDFIP1 SLC22A24 MAPK6 ERICH5 ESRRG BRINP2 LRRC4 CISD1 MCM4 FBXO40 SLC25A36 EFNA5 ATP5PO STS MYEF2 EVI5 NTNG1 HECW2 UNC5D BTBD10 ASB8 PATE3 PITPNA TMF1 PPARGC1A FSD1L TRIM66 STEEP1 SIKE1 SLC25A46 GNB5 RNF144A NOS2 PTCHD4 PLCXD3 TPMT LRPPRC CHRNB3 OPA1 SLC10A4 USP33 STYK1 PCDH7 NPFFR2 VWA8 BMS1 RETREG1 PRC1 FZD3 ASB13 FAM216A ZNF512 MINAR1 STAMBPL1 C9orf72 KHDC1 RASA2 PDIK1L UBR7 NRG1 SLC6A7 GPATCH8 CYRIA THYN1 MYNN NDUFA9 DLG1 MACIR SGCZ IGSF3 KLF8 VIPR1 MLIP FAM162B NT5C3A SLC16A14 BCL2L2 ATXN7L3B ANXA6 ZDHHC17 PIP4P2 ACADSB TOX SLC25A27 STRC RAB18 ACYP1 ATG7 CCNI RXFP1 PIK3C3 SMARCA2 R3HDM1 SSBP2 ALDH1B1 IER3IP1 LRTM3 GPLD1 SPCS3 NEGR1 DCBLD2 DCP1A PLCB4 CEP63 FOXP2 ZBTB43 JAK2 DMXL1 NEMP2 ELP3 WDR36 SETBP1 EIF4E GON4L FAT3 RABGEF1 C17orf75 SMIM8 ADPRHL1 EPN3 ISCA1 KCNS2 ATG2B RABGAP1L GRIA4 APPBP2 PRSS16 NRBP1 PCP4L1 DDX4 PSMD7 CHML GPR149 NAPEPLD ACSL6 SLC24A2 PGK1 GABRA4 NHS FSBP NEU3 TRANK1 TAFA2 LGI3 MUC19 BIVM BDP1 NFX1 PIK3R1 ANKRD36 GPM6A HTR1F RTKN2 VAV3 JMJD1C ROS1 BCAP29 GPR158 LNX1 EPHA3 PBX1 BRD8 ATP5F1A OMG GABRB2 PRPS2 NECAB1 PAK5 GPRASP1 IBTK LEO1 ARL4A LPGAT1 KHDRBS2 ZNF267 POP7 ACSL3 PRMT9 CITED2 NR3C1 HMG20A MSH2 PMS1 CDH10 ASXL3 N4BP3 FYRD1 PCNP CRBN GNL3 ABRA PDE1B OVOL2 ANKRD40CL RIMS2 ABCD2 SYTL2 GPD1L ORC2 NCR3LG1 MICAL3 SPTSSB FIP1L1 ARL4D TRPC3 PDE4D N4BP2 UQCRB SRPK2 FAM81A SLC22A10 AKAP6 DPP4 C2CD5 ALS2 STX8 ATP6V1C1 SLC20A1 KIN SRSF8 MEF2C CISD2 DYNC1LI1 RPH3A TOMM20 IFTAP ZC4H2 FNDC5 RCHY1 AKAP7 FAM3C PTPRD FGF12 SMYD1 PDE10A CD99L2 RUNDC3B ZNF540 AMN1 PRMT8 PTPRK FBXO16 ADTRP DLX1 HTR3B NDUFAF5 HNRNPUL2 STK38L SLC4A10 DACH1 TLCD4 GAD1 GLCCI1 IMPA1 CIDEA SYT14 SDR16C5 KCNQ4 LRRN3 GABARAPL1 CD101 EID1 SFXN1 GCNT4 RBBP4 GARNL3 NTN4 SRPK1 ATP8A2 CUX2 P2RY14 ENO2 ANKMY2 HSD3B1 NUP50 ABAT ESYT1 DPP8 BOLA3 LRRC38 ACTC1 FANCA FAT2 CMYA5 GABRG2 CDKL5 LDB2 LRRC39 ZSCAN12 KCNIP4 SLC25A5 TPTE ASTN2 CYP4X1 NSUN4 FAM169A EMC1 NDUFA6 PDP1 BICRAL POLR3A UBA3 BLOC1S2 TBC1D9 MAPK9 ATP2B2 SLC26A4 MAPK8 GRB7 CDH13 TEX30 HTRA4 MDH1 CNTN4 BTF3L4 WDR76 YPEL4 LNPK OSBPL10 NLN CAMK2G GRM8 LRRTM4 IGIP STAR PTPRT CDH6 NRSN1 PREP TADA2A UQCRH ERBB4 PTPRR NAP1L3 GSTA4 GMPS LGALSL NDUFS1 LRRC49 SLC26A8 RPS6KA5 CPNE9 MLLT11 HECW1 GRIK3 FMR1 KBTBD8 KMO LAPTM4B CACNA2D2 GOLGA8S UBE2V2 VSNL1 PIK3R3 KRT222 PSIP1 SLC7A8 NDUFV2 PXYLP1 TMEM132B PCDH12 EIF2AK1 PPIP5K2 TMEM132D DDX1 NUAK1 NDEL1 ANKRD36B FAM131B KCNH5 H3C1 MATR3 AGBL4 FMN1 STRIP2 AADAT GRPEL2 VIPR2 LYSMD4 CBLN4 L2HGDH CMTR1 SNCB SV2C SSX2IP ARL4C VDAC2 ZNF25 ZYG11B CAMKK2 KCNV1 PNMA2 MED21 MTBP PKD1L1 BLVRA TIAM2 FGF14 SCAMP1 SYT2 BCAS3 DNAJC27 LTN1 GDPD1 SLC2A13 EEF2K GABRA1 TMEM245 NDUFB9 TMEM38A CDH7 GOPC LGI2 AP4S1 STK3 MYO15A GOLT1B EXTL2 MAP3K13 NRXN1 CEP295 THEMIS ITGBL1 CCDC186 ICA1 ID2 THAP10 LDHB USP43 HYCC2 TXNDC16 COPG2 TLL2 FGF18 SCN5A NAE1 LRRK2 NGB PHYH ARL6IP5 CRTAC1 CAMKK1 SATB1 PPA2 ABHD12B SLC25A4 ARPP21 RORB ARHGAP32 OPN3 REPS2 HIVEP1 SCG3 EPB41 TBR1 PKM FGF9 TMEM63C ASAH2B STAU2 ABTB3 NAA35 SORCS1 SLC22A9 CD47 CCNDBP1 SEC24D BMAL1 SHD FAM163A AASDHPPT INPP5F CDS1 NOVA1 MRGBP PMPCB SGTB ARL3 SLC25A14 RAP2A NARS1 TCEAL2 HABP2 MYOZ3 IFNA8 TCEAL6 C3orf80 NUP42 HENMT1 EPB41L3 SLC9B2 THEM4 TSHZ3 MOSPD1 FAM133A C4orf33 BCAS2 RTCA CPLANE1 PDCD6IP PCDH11X ATRNL1 GUCY1B1 AGL EXOSC9 PARG SCRN1 FBXO9 ADGRL3 AUNIP ZNF365 EML6 MTNR1A HTR2A SIAE MELTF MICU3 NAP1L2 EEF1AKMT2 LSM11 CA13 SOWAHB GHITM MAPK13 SPARCL1 SYCP2 RBBP8 STRBP SLC8A3 SLIRP NSMCE2 ANK1 RSBN1 PLEKHA5 FARS2 N4BP2L1 TRB UBLCP1 GLS2 TFB1M TM6SF1 MYSM1 MPC2 GPR21 TRPV6 ZFP14 MID2 PRKAB2 MKRN2 NDUFB4 VSTM2A LRFN5 XKR9 SUCLA2 HCN1 INA MME SUSD5 TLN2 MRPS21 SNX14 SATB2 ZNF385D GPR180 GPATCH1 RANBP9 PRKAR2B CCDC25 STMN1 NIF3L1 ABCA5 PTPRM NUDT4 FDX1 CIAPIN1 GAS7 CRIPT BEND5 RHEBL1 SIAH3 TCEAL7 TMEM196 GNG13 TSLIG1 DIPK2A PLCH1 SPATS2L GAP43

Column: 401_2022_2526_MOESM14_ESM.xlsx-Hippo_Negative_CTRL_EIratio-y
Caption: Supplementary file14 (XLSX 67 kb)
Genes (22): GCHFR DCUN1D5 LGR4 PRCP DDR2 C1R MEIS1 TSPO CATSPERE GYG2 PLPP1 NUDT8 PDLIM3 DPH7 GAA DTNA CFI GORAB ANO6 SORBS1 SLC10A6 SECISBP2L

Column: 401_2022_2526_MOESM14_ESM.xlsx-Hippo_Negative_AD_EIratio-y
Caption: Supplementary file14 (XLSX 67 kb)
Genes (24): TOP2B ACBD7 SSRP1 RABL3 TFG GLT8D1 TMEM67 RAB18 TTLL6 ZFAND6 ANKRD40CL THEM4 METAP2 PLRG1 FDXACB1 SKIC3 GABARAPL2 AKAP7 MORN2 IFT70A HTATSF1 DDX60 PIK3C3 WASHC5

Column: 401_2022_2526_MOESM13_ESM.xlsx-Annotation-original_id
Caption: Supplementary file13 (XLSX 211 kb)
Genes (11): PAK2 TJP1 H2AC25 PAK3 OLA1 CRKL PAK1 H2AC4 CAPG YWHAH NUDC

Column: 401_2022_2526_MOESM13_ESM.xlsx-Annotation_2-original_id
Caption: Supplementary file13 (XLSX 211 kb)
Genes (10): YWHAQ VCL BTN3A3 YWHAE YWHAH HSPB1 YWHAZ TJP1 PSMD11 YWHAB

Column: 401_2022_2526_MOESM13_ESM.xlsx-Annotation_3-original_id
Caption: Supplementary file13 (XLSX 211 kb)
Genes (23): AP2S1 CDIP1 PICK1 GDAP1L1 CHL1 PACSIN1 TBC1D9B CPNE5 NDUFA10 PCDH1 SNPH SRPRB UQCRC2 SIK3 UBE2O SYT7 CADM3 ME3 IMPDH2 SNAP91 AAK1 FDPS SAMM50

Column: 401_2022_2526_MOESM13_ESM.xlsx-Annotation_4-original_id
Caption: Supplementary file13 (XLSX 211 kb)
Genes (24): SYNGAP1 ALDH5A1 SLC4A4 PPFIA3 HSPA9 GDAP1 RPL5 HIGD2A SAMM50 SLC25A4 KGD4 PDHA1 PTPRN2 CAMKK2 SCAMP1 CACNA2D1 PTPRN SLC8A2 PACSIN1 SLC25A5 PMPCB SLC25A6 IGSF9B ARFIP2

Column: 401_2022_2526_MOESM11_ESM.xlsx-Annotation-original_id
Caption: Supplementary file11 (XLSX 104 kb)
Genes (796): EIF3L ACTN4 DIP2B PHB2 ATP6V1B2 GATM PITPNM1 GGT7 RUVBL1 CDIP1 NMT1 ATP1B1 ME1 AKAP12 SMPD3 STMN3 EMC2 CLTB ATAD3B FKBP1B ATP2C1 SORBS1 LMBRD2 MYL6B SLC22A23 NDUFB7 RPH3A MTFR1L ZZEF1 PPM1B SFXN3 HSPD1 ARFIP2 HSPE1 GDI1 ACTR3B ACTR2 PITPNB NDUFB3 NDUFA9 ATP2B1 EFR3B SFXN1 PMPCA AP2A2 COX7A2L BLTP1 SNAP25 CACNA2D1 GPD2 SLC25A5 PACSIN1 HYCC2 RAB1A IDH3B FKBP15 PPA2 PGRMC2 ALDH5A1 PCDH9 RPS25 GAPVD1 MARK1 SYP PDK3 MTX2 NAPEPLD AP2A1 RGS7 U2AF2 STXBP5L STX12 KCTD12 COX20 PEPD ELAVL4 RGS17 VPS33A GYG1 ILF3 RPL23A PNPT1 SYNJ2BP ATP6V1D KIAA1549L KIF3A INPP5A WASF3 LIN7A NT5E TSLIG3B TRAPPC9 SH3GL2 SSB COX6C EPN2 HPRT1 RIMS2 PDXP RAB3D DMXL2 CTNNA2 BCAP29 PEX14 ACTN1 RAPGEF4 EEF1G RPSA ITPR2 CACNA1B SPCS2 IQSEC1 MADD PLCB1 SH3BGRL SV2B DDX17 CDC42EP4 RGS12 NLGN2 TRAPPC3 EGLN1 PDIA6 NAPB LRPAP1 EEF1B2 ICAM5 RCN2 PCCB PRKCSH MTCH1 PPP3CB SLC2A13 LAMP1 HECW1 HYOU1 NDUFV2 NUCLEOLIN ATAD3A GRIA1 OLFM3 CAMSAP2 ISOC2 ABCB8 ENPP6 RPS21 SLC6A17 CKAP4 CPNE7 PSMD1 CNTNAP2 GAP43 ATP1A2 CPNE3 DNAJC19 GSR SYT5 PRNP LONP1 GNG3 OSBPL2 CRIP2 DGKE CAMK2B ATP6V0A1 NEDD4L KCTD16 IVD GLUL RLBP1 BSG DPM1 STT3A PSIP1 TSLIG3A NDRG3 RPS20 C1orf198 SLC4A4 SYN3 SLC25A46 RPL11 ATG2B TMEM106B COPB1 ATPAF1 GLG1 SIPA1L1 CYB5B HIGD1A LETM1 SSR1 EXOC8 GOLGA7 RPS17 ARL8B YES1 ATP2B2 ABI1 PTPRN GPRIN1 LY6H DMXL1 NDUFS3 SARS2 SCN3B LZTFL1 CA4 PLXNA4 DLG4 PRPSAP2 PGM2L1 PPP2R5B YWHAG ACO2 HSP90B1 ACSL3 ECH1 ARHGAP21 BSN ASPH VWA8 RPS12 SRP72 VDAC1 CDC42SE2 GRIA4 AP2B1 LARS2 RAB3A PPP1R12C WFS1 PTGES2 CRYZ SRGAP3 DLAT ATP8A2 MT-ND1 BAG6 TMEM163 PPFIA1 VSNL1 AKAP10 DYNLT3 DTX3 GNB4 MLEC UBAP2L RPL36 HPCAL4 CAB39 PSD3 AP2M1 RPL7A OGDH CLSTN1 EIF4E GPD1L ARF6 DIAPH1 RAB6B PPP2R5D PTPN23 SCN2A EPHB6 HMGCL EARS2 TBK1 PPA1 GABRB3 D2HGDH PGK1 ARMC10 ARHGEF7 CHMP4B SCAI PCYOX1 ATXN10 NSFL1C NDUFS1 PIK3R1 TPD52 PEX11B VPS16 DPP10 CLDN10 PTPRT FAM120A CAMKK2 VAC14 NIT2 CYBRD1 LUZP1 GPM6A GPSM1 RABL6 CYFIP2 CSNK2A2 PTPRS SLC25A40 DLD GNB2 APOD GOT2 ATP2B4 SLC17A7 RPL7 SEC24C COQ6 IAH1 TIMM21 C1QL3 PKP4 TCEAL6 FXR2 RIN1 RPL13 SH3GL1 SND1 SLC25A3 GFER NFS1 RAB6A RIMS1 RTN4RL2 ARHGAP35 SLC25A10 GRM3 ATP6V0D1 NDUFS6 PCLO SYNJ1 ASPSCR1 HADHA WDR48 EXOC6B EPHA5 CDC50A VDAC2 PLXNB1 PRDX3 NQO2 ME3 CAMK1 GABRA3 COMTD1 KIF3B NUBPL GTPBP1 PIK3R4 MPRIP COA6 FAM3C RAB3C ETFA ALDH2 ELAVL3 PDHA1 ARHGAP26 BASP1 SLC32A1 ERMN NDUFS5 FAM171A2 DTD1 ARHGAP32 ASAH1 PSMD12 MECR SDHB RAB10 SPARCL1 PCCA SEC13 CAMK2D TP53I11 UQCRB DNAJC11 LRRC7 NLGN3 LSM12 ALDOC FLII TSPAN7 FMN2 SLC6A7 AP1S1 PGS1 RAB8B SHANK2 NME2 TAGLN3 DLGAP3 NEGR1 ACADSB SLC1A4 TMX3 ADH5 MT-CO2 NDRG4 IMMT WDR7 ABCE1 NEO1 ETFB SORL1 ECI1 SNX1 NOMO3 GOT1 GPR158 CADM3 THNSL1 TACC1 DYNLRB1 GNAZ REEP5 SLC25A11 SLC8A1 NDUFB4 AP3M1 FBXL16 VDAC3 PSMC2 RAP2B TMED10 PITPNA ACOT13 DLST HK1 MLYCD SRI SRP14 SLC16A7 CD99L2 STK32C RAB22A NRXN3 ATP1A3 PMPCB NPTX1 NDUFA8 ELAVL2 GNA14 GMPS OTUB1 TMEM63B TMX4 IST1 GABBR1 MAP7D2 DBT HSPA5 IGLON5 DHRS7 SYN1 SYNGAP1 CUL3 CNN1 FTH1 HDHD3 NCAM1 CAMK2G TNIK KCTD8 RRBP1 RAB35 AARS2 AP1G1 ATP1B2 PDIA3 NPLOC4 SLC41A3 NIPSNAP3B ATP2A2 VAMP7 RPL34 FABP3 UQCRQ SH3GLB2 NGEF ACSF3 TMEM14C AP3B2 RPS3 TMOD2 NNT FAM171B CHCHD3 CDH2 HDAC11 LMO7 TPD52L2 ARCN1 FAHD1 ACOT9 NRAS NUAK1 GPM6B SFXN5 SNTA1 NUDT3 NDUFC2 CDC37 MAP4K4 SPTBN2 PPFIA3 HRAS ACAD8 GABBR2 MAPRE1 CNTFR RPL13A PITPNM2 NIPSNAP1 IGSF9B ACOX3 PCDH1 CAMK4 BKGD PTPRD RANGAP1 SYNGR1 NHERF2 CPNE4 LANCL2 CADM2 NCLN SNX3 MAPT ACP1 DAB2IP SNPH TALDO1 APBA2 ARHGEF6 SLC12A5 CEP170B CACNG8 BMPR2 MRPS27 AUH TTC9 PLXNA1 AGPAT1 RPN1 ABHD10 TMED9 ITCH NACA RAB3B EPHA4 ATP1A1 RASGRF2 CCT7 MDH2 NDUFB5 ARHGAP5 ALDOA SLC25A12 SLC25A25 MAPK10 PPP1R9A SHC3 ABAT PCDH7 AP3B1 SLC1A2 SVIP APOL2 GSK3B EXOC7 PRPSAP1 VAPB MRPL41 CD47 AGPAT3 PIP5K1C PSAP RPS4X UBQLN2 FRMD4A ATCAY ITPKA MCTS1 LRRC73 SLC7A14 HCN1 RPL4 NDUFB8 RPL5 LDHA TOMM20 GRB2 TTC7B RAB31 SRP9 HSPA9 GCA FKBP2 AIFM1 GYS1 FASTKD4 AMPH ECHS1 NUMBL OXCT1 HIP1R COX5A ATP4A ARFGAP2 FAIM2 DNAJA2 SCAMP5 ETFDH OGT NCAM2 GABRB2 NPTXR WASF1 TMPO MAOB NDUFB6 SH3KBP1 APOOL CACNA1E XRCC6 ITPR1 AKR7A2 GRIA2 CNTN1 DLGAP1 FIS1 RPS11 CS ACADVL GNAO1 EIF3B MFF ITGAV PTPRF HIGD2A CCDC92 SGIP1 GABRB1 SPG7 SLC6A1 SYT1 PPP1R21 NT5DC3 PDP1 DPP6 OGDHL SUOX GRIA3 SUCLA2 CACNB4 VCPIP1 CYFIP1 STX1B TMX2 RPL6 NTM KIF3C SBDS PTK2 ADCY9 LAMTOR1 EIF6 CORO1A UFL1 CNNM2 PLD3 OCIAD1 MTX1 RPLP0 SNAP91 VPS45 CSNK1E CAMK1D RHOT1 AK3 RASAL2 VTI1B FARSA PLXNA2 RAB14 IARS2 EIF4B UBR4 SLC25A6 PPIL1 CLYBL AIFM3 SLC25A4 C2CD5 HNRNPC HSD17B10 LYRM4 NDUFA5 PPP1R9B GNB1 ROCK2 STOML2 NAPA PTK2B PLXND1 MARK3 SSBP1 KGD4 PSMB2 HSPA2 L1CAM CAPNS1 ATP6V1E1 PI4KA P4HB ARHGEF2 PEX5L RAB2A SYT2 DUSP3 PITPNM3 ATP2B3 HIBADH ALDH1B1 SRCIN1 GRM5 ACAT1 MLC1 THSD7A GNB5 NCKAP1 TOMM40 DGKB EIF2S1 RAP2C NDUFA7 HNRNPF HNRNPH1 RAB8A KRAS MICAL3 CACNB1 RAB1B STK24 EPB41 NDUFAF4 HSDL1 IBA57 DOCK3 NDUFS7 BLVRB DDX6 RPS10 SACM1L CNNM1 SNAP29 IGBP1 PDHB ARPC4 CPNE2 TMEM43 RAP1GDS1 AP1B1 C8orf82 NRXN2 AGPAT5 RPS13 SDHA XRCC5 AKAP5 GFRA2 NDUFA2 SHANK3 RPS9 PRKAA1 MLF2 ATP13A1 CRAT GAK EIF2S3 ACSL4 HECTD4 MT-ND4 NAPG IDH3A ECHDC1 SLC2A1 GAS7 PSMD14 CCDC177 PRKAR2B SCG3 TST MDH1

Column: 401_2022_2526_MOESM1_ESM.xlsx-Sheet1-Sample_Code
Caption: Supplementary file1 (XLSX 6928 kb)
Genes (17): RPS26 RPS28 RPS25 RPS27 RPS13 RPS15 RPS29 RPS21 RPS20 RPS18 RPS24 RPS16 RPS5 RPS23 PSMD1 RPS19 RPS17

Column: 401_2022_2526_MOESM7_ESM.xlsx-Response_screening-Variable_2_proteins
Caption: Supplementary file7 (XLSX 353 kb)
Genes (412): RPS24 CCDC22 CLCN6 PACSIN1 ANLN CCDC127 NTRK2 STUM UQCRC2 SPTAN1 ACTBL2 IGSF9B BAG5 GSS RTN4IP1 PHAF1 TARDBP CACNB4 BTN3A3 EXOG NUMB SYN1 EPRS1 AARS1 RPL31 PIP4K2A CAPG CYC1 ENAH TFRC YWHAB TACO1 CPNE5 C6orf136 ADAM22 BCKDK AMPH ATAD1 SLC30A3 RPL18A HP1BP3 CA2 BCL2L13 SPTBN2 AP2A2 TF SHTN1 MAP1B CFL1 PNPLA8 SLC1A3 PSMD2 RPS25 MT-CO1 MINDY1 ENPP6 C1QB SYN3 PRDX1 PPP1R9B DNM1 CYB5B PRXL2B HACD3 SORBS1 CALML5 HINT3 HAGH VCAN RMND1 STT3A RANGAP1 PRDX6 SFXN3 SNPH PHGDH DGKB COXFA4 PPP6C ACTR2 CNDP2 RAB37 ADCYAP1R1 PIP4K2C MOGS SIK3 FKBP15 PACS1 RIMS2 MGLL CAMKV HNRNPC ADD3 EIF2S2 SPIRE1 H1-4 MAPT SLC25A5 H2AC4 AIMP2 ANKRD29 TPBG BCAS1 CADM2 HEBP1 CCNY VPS26C NIPSNAP2 CYRIA ICAM1 OCRL BAG6 IMPDH2 DNAJC5 C4B NDUFS2 ATP5PB SH3KBP1 LAMP5 GFAP NDUFA9 NDUFB10 CACNB1 COMT AIP PSMC1 GABRG2 TPD52 STXBP1 IDH3B OGDHL SELENOI MAPRE3 NCDN SLC25A40 AASDHPPT SUCLG1 HMGCL HNRNPK AGK PICK1 CPNE8 HSPB1 AHCYL1 SEPTIN7 KGD4 KLC1 SQOR RBMX TXNRD2 IDH3G AP2B1 PDK3 RASGRF2 RTN1 HIP1R COL1A2 BROX GDI2 DLD YIF1B CSTA H2AX SERPINB4 C4A PMP2 DMTN PDHA1 VPS50 COQ9 TTC7B ADGRL3 PPFIA1 VPS45 ITGA2 AIDA PACS2 UBE2O CNTFR SEMA3G HOMER1 TPRG1L RPS4X SDHA RPS10 PTGR3 BKGD SERPINB3 ARG1 CKMT1A LRRC8A IDH1 CRAT TNPO3 RAC1 SPCS2 CADM3 CDSN TTYH1 TMX2 GGCT ATP6V1B2 PSMD1 TOMM70 YWHAG LPCAT1 TAGLN3 NTRK3 BLVRB HSPA12A WDR82 UQCRC1 H2AC20 CMBL PUF60 PTPN11 NIPSNAP3A H3-3A SPG7 LRRC57 HNRNPA2B1 SRPRB CPNE9 RINT1 FDPS KIAA1549 TMEM35A PGBD5 SNX2 RPS16 SMS EXOC3 RANBP6 LMAN1 GDAP1L1 GSDME BIN1 PBXIP1 ATP6V1H SNTB1 DMXL2 CACNA2D1 MAP2 MRPS34 TMT1A GSN SCAMP1 ARFIP2 PTPRT RPL3 ITFG1 CSNK1E BDH1 SLC17A7 MAST3 AP1G1 VPS13A PCDH1 QDPR KIAA1217 IDH3A GFM1 AP2S1 SLC4A10 CNTN4 SLC25A11 ERI3 SLC25A6 RPL21 ACOT7 CASKIN1 GET3 PTEN STUB1 EDC4 CYRIB SPTB AQP1 UQCRFS1 SFXN4 ECPAS RIN1 DLG1 PSPC1 BLTP1 YWHAE HNRNPH2 ADD2 H2AZ1 PMPCA HNRNPH3 GOT1 NACA YWHAH CFL2 HIGD2A MGST3 MACF1 STK39 VAT1 DAAM2 SYN2 SLC25A4 FBXL18 MACROD1 SEC61A1 SNAP91 ME3 SCCPDH TALDO1 GRIA4 PHYHD1 SQSTM1 EVL RAB30 RPS8 MDH2 IMPA1 RFTN1 AGAP1 GDAP1 ATP5F1B FAM3C PSMD5 ASS1 FBXO41 CNTN1 HIGD1A AHNAK GABRA1 KALRN ATP5F1C MAOA YWHAZ ADH5 PFAS SAMM50 ABCB8 ATP6V0A1 COPS8 DHRS1 ATP5MF IFIT3 PDPR SVOP NDUFA10 COL4A1 NSDHL H1-0 CD9 CACNB3 ATG4B TMEM63B STX1A NDUFA11 VCL CLU FRRS1L DSC3 GDI1 CISD1 HSPA9 SLC3A2 SEZ6L2 SLC2A13 CRKL CYLD PSMD11 EXOC4 YWHAQ TBC1D9B RBX1 MOBP TSPAN7 VAMP7 WIPF2 ACLY FAM131B ACTN4 SYT7 BCS1L SYNGAP1 RMDN3 AAK1 GPR158 CDIP1 SLC7A5 ARHGAP5 BAIAP2 COPS2 CAPZB SRSF2 EFR3B NECAB2 TAMM41 FAHD1 COQ5 FABP5 CHL1 TBCD MT-CO2 CACNB2 SLC25A27 SLC12A5 HIBADH MAP4 PLEKHB1 TJP2 PPM1E FH PCYT2 GLOD4
